Source: Rummagene, which extracts columns of genes from supplementary tables. Genes are given as human symbols even where the study used another organism, and not in the table's order.

Genes (385): ADAMTS1 ADAMTS18 ADCY3 ADGRB1 ADGRG6 ADIPOQ AGBL3 AKR1B10 ALDH1A3 ALDH1L2 ALDOB ALPK2 ALX4 AMER2 AMN1 ANGPT2 ANGPTL4 ANK1 ANKDD1A ANKRD24 ANO2 ANXA1 AP1S2 APCDD1 APELA AQP3 AREG ARHGAP40 ARHGEF3 ASIC4 ASPHD2 ASS1 ATOSB ATP11A ATP1B4 AVPR1A B3GALT2 BARX2 BBS9 BCL2L14 BLVRA BMP15 BPIFB2 C1QTNF7 C7 CA10 CACNA1D CACNB3 CACNB4 CACNG5 CALB1 CAP2 CAPN9 CAV1 CAV2 CAVIN1 CCDC80 CCDC89 CCR10 CDH17 CDH18 CDHR1 CDO1 CEBPD CFAP90 CFAP92 CFL2 CHAC1 CHP1 CHRD CHRNB3 CIDEC CISH CIT CLCA2 CLDN10 CLEC19A CLSTN2 CMPK2 CNP CNTN5 COL20A1 COL2A1 COL8A2 CORO6 COXFA4L3 CPN1 CPNE4 CPT1A CRISPLD2 CRP CSF3R CSPG5 CSRP2 CTHRC1 CTSS CYP24A1 CYP26B1 CYP7A1 DAO DDIT4 DDO DHX58 DIPK2B DIRAS1 DNASE2B DOCK10 DOCK3 DPEP2 DPT DRAXIN DRD4 DRP2 DSEL DTHD1 DUSP5 EFCAB5 ENDOU ENPP3 EPHB6 ERMN ETNPPL ETV4 EXO1 EXOC3L4 FAIM2 FAM110C FAM131A FAM135B FAM161A FAM237A FAT2 FBN1 FBXL22 FBXO15 FBXO39 FEZ1 FGF10 FGF13 FGF18 FGF2 FGGY FKBP5 FN1 FNDC10 FNDC5 FOXG1 FOXO6 FRMPD4 FSTL3 G6PC1 GABRA4 GCH1 GDA GDF10 GDF2 GDPD2 GGH GJB1 GK5 GLDC GLOD5 GMNN GRIA3 GRIK4 GRXCR1 HAND2 HIF3A HLF HNF4A HOMER2 HOXA11 HOXA7 HOXD10 HOXD11 HOXD12 HS3ST2 IFI27L2 IFI6 IGF2 IGFBP2 IGSF1 IL17RD INSM2 IP6K3 ITGA2 ITGB6 ITPRID2 JCHAIN JMJD6 KCNA4 KCNA5 KCNE5 KCNN3 KCNQ1 KCNRG KIAA0513 KIF15 KLHDC8A KNSTRN KRT23 KYNU LAMP3 LGR5 LHFPL5 LIMD2 LPCAT1 LPL LPP LRATD1 LTBP2 LY6E LYVE1 MACC1 MAMDC2 MAP3K15 MATN3 MFAP5 MGP MLXIP MMP7 MMP9 MMRN1 MRC1 MRC2 MSRB3 MX1 MYCN MYL2 MYO7B MYOC MYRF NAALADL2 NDNF NDRG4 NECAB2 NEFL NFIL3 NGF NHLRC4 NKAIN3 NKIRAS1 NKX6-1 NLGN3 NPPC NPR3 NPTX1 NR4A2 NR4A3 NRXN1 NT5DC3 NYAP2 OLFM1 OLFM4 OPRK1 OSTN PALM PANX2 PAPLN PCOLCE2 PCSK5 PDE4B PDLIM7 PGAP1 PGCKA1 PGRMC1 PHLDA1 PHYKPL PID1 PIWIL1 PKP1 PLCH2 PLCL1 PLCXD1 PLEKHH1 PLS1 PLSCR5 PLXDC1 PMEL POFUT3 PP2D1 PPARG PPP1R3C PTGFR RANBP3L RASGRF2 RB1 RBM24 REEP1 RGCC RGS10 RHOB RHOC RIBC2 RNF128 RPE65 RPRM RYR2 SALL3 SAMD10 SAXO2 SEC16B SEMA3C SEMA5A SIK1 SLC12A2 SLC13A5 SLC16A14 SLC16A3 SLC22A16 SLC22A4 SLC24A3 SLC26A9 SLC30A8 SLC35B4 SLC35F4 SLC4A4 SLC51A SLC60A1 SLN SMPX SNAP91 SNCA SNTA1 SPART SPNS3 SRMS STARD8 STMN3 STN1 STRA6 SYNDIG1L SYNGR3 SYNM SYTL5 TAGLN TCERG1L TCF21 TEKT1 TENT5C TGM2 THSD7B TIAM1 TIFA TM6SF1 TMEFF2 TMEM158 TMEM233 TMEM45A TMEM47 TMEM67 TMSB4X TNFRSF13B TNIP3 TOX2 TPD52L1 TPH2 TPST2 TRIM2 TRIM71 TSKU TSPAN19 TSPO TTC36 UGT1A1 UNC119 UNG UPB1 UPK3B UST VASH2 VEPH1 VIP VSIG1 VWA2 VWA3A WDR17 WNK2 WNT16 WNT2B WNT5B XK ZBTB32 ZBTB40 ZFAND5
Column: mmc2.xlsx-HvsL_deg_all-gene_name

Paper: PMC11091513
